Paper: PMC6572236
Gene lists read by software from the paper's tables and supplementary files (Rummagene). Names were converted to human gene symbols, whatever the organism studied; row order is not kept.

Column: ijerph-16-01757.nxml--Sample_Plots
Caption: other soil samples. These indicated that there was the highest richness in this sample (**Table 3**)  Alpha diversity indices of bacteria and fungi in soils at different depths and different sample plotsBacteriaCA1CA2CA3NSA1NSA2NSA3OSA1OSA2OSA3
Genes (6): NSA2, CA2, ARID1B, ARID1A, CA1, CA3
